Source: Rummagene, which extracts columns of genes from supplementary tables. Genes are given as human symbols even where the study used another organism, and not in the table's order.

Genes (11): WNT5A DVL3 FZD7 FZD8 DVL2 DVL1 FZD10 FZD2 FZD5 ROR1 FZD4
Column: cbm-14-4-377.nxml--Gene_symbol
Caption: **Table 3**  Pearson correlation coefficients between the expression of TMEM88 and the genes involved in the Wnt signal pathway in TCGADVL1DVL2DVL3FZD10FZD2FZD4FZD5FZD7FZD8ROR1WNT5A

Paper: PMC5765437
